Paper: PMC10188990
Gene lists read by software from the paper's tables and supplementary files (Rummagene). Names were converted to human gene symbols, whatever the organism studied; row order is not kept.

Column: ftox-05-1155645.nxml--ID; ftox-05-1155645.nxml--name
Caption: four gene profiles and appeared in the α group profile or diacetyl compound profile (**Table 5**)  Master regulators present in at least four gene profiles and present in the diacetyl compound profile or the α group profileGDNFERBB2EGFRDUSP14FYNSRC
Genes (6): DUSP14, EGFR, ERBB2, FYN, GDNF, SRC
